Gene lists read by software from the paper's tables and supplementary files (Rummagene). Names were converted to human gene symbols, whatever the organism studied; row order is not kept.

Genes (24): KIF13A, KIF13B, KIF14, KIF15, KIF16B, KIF17, KIF18B, KIF19, KIF1B, KIF1C, KIF20B, KIF21A, KIF21B, KIF23, KIF26B, KIF27, KIF3B, KIF3C, KIF4B, KIF5B, KIF5C, KIF7, KIF9, STARD9
Column: ajpcell.00613.2023.nxml-Table_1-N-Kinesins

Genes (5): AR, CENPE, KIF22, KIF5B, KIF7
Column: ajpcell.00613.2023.nxml-Table_2-Gene

Paper: PMC11293425
